Paper: PMC8042437
Gene lists read by software from the paper's tables and supplementary files (Rummagene). Names were converted to human gene symbols, whatever the organism studied; row order is not kept.

Column: mmc4.xlsx-Stimulated_vs_Unstimulated-Kinase_Gene; mmc4.xlsx-Stimulated_PRBC_vs_Stimulated-Kinase_Gene; mmc4.xlsx-Stimulated_NAC_vs_Stimulated-Kinase_Gene; mmc5.xlsx-Stimulated_vs_Unstimulated-Kinase_Gene; mmc5.xlsx-Stimulated_PRBC_vs_Stimulated-Kinase_Gene; and 1 more
Caption: Table S4
Genes (167): GSK3A MAK MAPK8 EPHB2 STK25 CAMK2D MAP2K4 CHUK CDK7 PRKDC MAPK9 PRKCB PAK3 IKBKB TRPM6 MYLK PDK2 PRKD1 CSNK1G2 CDK1 BTK GRK5 PAK1 RPS6KA5 PKD2 PRKCZ NEK1 MARK3 CDK16 ACTR2 PRKCH GRK3 PRKAA2 MAP2K2 NEK4 YES1 LCK PRKCD EIF2AK2 RPS6KA3 HCK ITK CDK14 PDGFRB GRK6 SRRM1 PAK2 NUAK1 ATR PLK3 SGK1 EPHA5 CAMK2G TNIK MAP2K5 HIPK2 PLK1 DAPK1 MAP3K12 LIMK1 CHEK1 EPHB1 PRKG2 ABL1 MAPK14 CSNK1G1 NEK2 AURKA AURKB PRKACB PRKAA1 CAMK4 CSNK2A1 NLK DAPK3 PRKCA EGFR RPS6KB1 ARAF GSK3B GRK7 MAPK10 EPHA6 CDC42BPB HIPK1 TYK2 CDK2 MAP2K7 MTOR RPS6KA2 CDK6 BLK CDK4 CAMK2B LYN MAPK11 MAP2K3 EPHA4 UHMK1 EPHA2 TTK CAMK1 RPS6KA1 CDC42BPA CSNK1A1 DMPK MAPK3 ATM ROCK1 PAK4 GRK4 PLK2 PRKACA PAK5 MAP2K1 GRK1 MAPKAPK5 MOS MAPK12 CSK PDK1 MAPK13 GRK2 PRKCG ACVR2B ULK1 AKT2 CSNK1D ILK TLK2 EPHA7 PRKG1 CAMK2A MAPK1 MARK4 CDK5 PRKACG CSNK1E RAF1 LIMK2 TGFBR2 PKD1 FYN MAPKAPK2 ROCK2 RPS6KB2 PRKCQ FGR INSR BCKDK CSNK2A2 MAPK7 EPHA3 PRKCE CLK1 CILK1 EPHA1 MAP2K6 TLK1 AKT1 PAK6 MARK1 PRKCI TESK1 MAPKAPK3 CSNK1G3 SRC

Column: mmc4.xlsx-Stimulated_vs_Unstimulated-Substrate_Gene; mmc4.xlsx-Stimulated_PRBC_vs_Stimulated-Substrate_Gene; mmc4.xlsx-Stimulated_NAC_vs_Stimulated-Substrate_Gene
Caption: Table S4
Genes (257): TRIM28 PRPF6 AHNAK PSMD1 MYL12B SASH3 RPS6KA4 LEMD3 EIF3G SNRNP70 LRBA NUP98 EIF3J SRRM2 FOS XRCC6 CREB1 IWS1 PIAS1 PML ITPKB AKAP8 SNAP23 LARP1 SRF SLC2A1 RPTOR GTF2F1 PPP1R12A NUP50 CLTC RANBP3 CD5 RPS6KA5 LMNA NCOR2 EIF2B5 NPM1 LRRFIP1 SRRM1 MAP3K5 SIRT2 STRAP PCM1 LSP1 TACC3 XRCC4 SON AATF CANX RSF1 PRKAA1 HNRNPH1 ERCC5 BRD1 RTN4 NUCLEOLIN DDB2 BCLAF1 SIRT1 PABIR1 SAP30L LCK HERC1 GAK HNRNPUL1 YY1 PTGES3 PXN PITPNM1 LIG1 GORASP2 RFFL MORC2 DEK GATAD2A SNX17 OSTM1 FTH1 HSPB1 ATM CDK13 CCNL1 GRK6 RPS6KA3 GIT2 EIF4ENIF1 ATF7 STAT1 NDRG2 CYLD RAD9A GRAP2 STK10 PDAP1 EIF2S2 SIN3A PABPN1 CCR7 GYS1 SMCR8 YBX1 NUMA1 PRPF31 SETD2 RPS6KB1 PARN AKT1 TNFAIP3 CFL1 RPLP2 RPLP1 PPP1R2 NCOR1 JUND TSC2 ATF2 BAG3 RAPGEF6 STRN3 MYC NUP153 PAG1 RPS6 AKAP11 PRKCB DKC1 PRKCD SMARCA2 DYNC1LI1 CHD4 SUPT6H MDC1 PEA15 SF1 RPLP0 PLEK PRKAR1B RALY PRKCQ MAX PCYT1A CCM2 ABLIM1 PACS1 DAXX SSRP1 MBD2 PRKAR2A OSBPL8 HUWE1 LMNB1 PTK2B MCM2 PAK2 SAFB JUNB ARHGEF6 RBL2 GBF1 EIF5 PGK1 IGF2R EEF1B2 CD247 RTF1 PRKAR1A EIF3B RBM39 NACA ATRX TAF12 VAMP4 ASAP1 DCP1A CHERP KLF3 WAS FLNA BIN2 HNRNPA2B1 HDAC2 SUDS3 PURB TPD52 TJP2 RBBP6 CBX5 CBLB USP8 TCEA1 PRKCA RIPK1 ZFP36 STMN1 ELMO1 LEO1 SPAG9 GATAD2B HTT NOP56 MAP1S EML3 COPB2 ABCF1 TAOK3 PHF12 TMPO CTR9 SF3B1 FOSL2 SH3KBP1 EIF5B USP16 RPS6KB2 RANBP2 EIF3C MAP3K7 ACIN1 KDM1A TALDO1 RPRD1B ARID4B MYO18A MAP4K2 FOXO1 PATL1 MAP4 PTPN6 PRKD2 SAP30 PRKCH LCP1 TNIK POLR2A TPR DOCK10 HERC2 MAP2K4 ARFGEF2 RALBP1 EMD SMG1 DIDO1 CCDC6 AGAP2 TOR1AIP1 SLC4A1 CD2AP SNAPIN HDAC1 RCSD1 CERS4 SUN2 GAPDH XPC VIM

Column: mmc3.xlsx-Tabelle1-Gene_names
Caption: Table S3
Genes (667): MACF1 BRD2 GAK PDCD4 CANX TFEB SLTM H1-5 CYTIP RTN4 PPP1R11 LARP7 CCNYL1 ACIN1 ARHGAP17 SRRM2 C1orf174 HNRNPUL1 SPATA13 DNTTIP2 FGD3 FNBP4 DENND4C NPM1 TESPA1 RNF113A HSPB1 SPINDOC SCRIB SMCR8 NOC2L TSC2 USP10 GLCCI1 ARID4B XPC PTPRC MICALL1 POLR2A NELFE MAP4 STK10 RETREG2 WASHC2C RPTOR BAG3 PHRF1 LCP1 ANK1 TCEA1 MYCT1 HDGF HTT RBM5 NUP205 PEA15 CAPZB NHERF1 EIF3J PRPF6 TMX1 PSD4 SAP30 YBX1 TPI1 EML3 GTPBP1 ARHGAP9 ZCRB1 HNRNPUL2 WDR44 RAVER1 DAXX XRCC6 EP400 BOD1L1 BABAM1 SYNE1 USP24 DEK UBN1 NCBP3 RBM19 SFSWAP CCNL1 WAC PGK1 KLF3 MIDEAS IWS1 FUBP1 RETREG3 BAZ2A PLEK MTMR9 STK24 VSIR SIRT2 ZC3H4 CCDC97 SPAG9 OTUD4 NIPBL RPRD1B PRKAR2B PRKAA1 DOCK11 GP1BB FOSL2 IFI16 SENP7 PANK2 SETX CYLD CERS4 PATL1 TRIR HIVEP2 VCP PRKAR1A MCM2 MAP2K4 NFATC2IP CAP1 TOR1AIP1 MICAL1 TMA16 FTSJ3 LRBA NUP98 RPRD2 MPHOSPH8 SMIM1 SNAP23 TBC1D10C CCR7 ARHGAP45 CFL1 BIN1 GCFC2 RGCC DIDO1 PABPN1 RIPK1 GRAP2 PITPNM1 CTR9 THUMPD1 SRRM1 TOP2B PRPF31 NOL8 ATM ERBIN NBEAL2 GAPDH SLC2A1 SPN GATAD2A DMTN DDX54 MPP1 PCYT1A PLEC LAT RBM6 LIG1 ARID1A PRKCB BTN3A2 PAXBP1 SYTL1 DKC1 RBL2 BCLAF1 HP1BP3 SPTAN1 HNRNPA2B1 ZFP36 GYPA SMG1 EVI2B TPD52 NUCKS1 SF1 SMARCC2 PHF12 GATAD2B RBM15 PRKAR1B WAS SRCAP PPP1R2 HERC1 H1-3 RPS6KA3 TBC1D10A HBB PRPF40A SLC4A1 XRN2 GYS1 MRE11 PKN1 EXOC1 CD247 KHSRP FYB1 STRN DNAJC1 GORASP2 MAP4K2 PRKCD NFATC2 SF3B2 PTPN7 BBX NAB2 HMGA1 PCM1 DYNC1LI1 SEC16A ZC3H13 MORC2 SMARCA4 RTF1 BCL11B EFTUD2 SLC7A6OS NUMA1 TBC1D10B RFLNB FIP1L1 ALDOA FLNA RANBP2 TFPT SIPA1L1 CHD2 KLF2 RPS6 JUND EIF2S2 NEDD1 FOS PCBP1 SYNRG GRK6 CNOT12 YY1 RANBP3 TRAFD1 AKAP8 PDS5B FMNL1 ZC3HAV1 GTF2F1 PDLIM2 SNRNP70 USP8 ARHGAP25 CCDC88B PHIP EPPK1 GPR183 EIF1AD ZFC3H1 SRF ZMYND8 NOP56 MEPCE TRIP12 SVIL SLC2A3 TPR TALDO1 LRCH4 FAM174C TAF12 SRRT ZYX TAOK3 YJU2 HTATSF1 WAPL LRRFIP1 XRCC4 OSBPL8 DOCK2 VIRMA MARCKSL1 MYBBP1A RGS14 CBX5 KRI1 H1-2 DDX21 GIT1 SH3BP1 CD5 ESF1 DOCK10 PRCC SIK3 RIC8A STAT1 CRTC1 ZC3H18 THRAP3 ARHGAP4 PRKCQ CARMIL1 GIGYF2 ZBTB11 UBE2V1 SF3A1 RPS6KA5 KLF12 STRN3 TFIP11 AAK1 STAG2 FKBP15 TBC1D2B FNBP1 RBBP6 LARP1 PDS5A NUFIP2 EEF1D AKAP8L EMD PTMA CEP43 RALBP1 SIPA1 AGAP2 EML4 NKTR SETD2 SNAPIN PAK2 RBM10 PHF10 CDK12 RNH1 HUWE1 SPTBN1 KDM2A NUP133 PSMD1 SPEN SASH3 NDRG2 PLEKHO2 UTP18 TNFAIP3 ANKRD11 OSTM1 KAT6A ATXN2L PABIR1 PLCL2 RMDN3 CLASP2 SAP30L GYPC USP15 LMBRD1 PDAP1 LSP1 SUN2 CD2AP MAX BRD1 CYBRD1 GBF1 CARD11 MYCBP2 ANKRD12 C2CD5 RELCH TRERF1 HDAC1 SAP30BP SAFB RBM14 SPICE1 PARN PGRMC1 TRIM28 PPP1R3E MAP3K3 PIAS1 RFFL PNN ELMO1 RRP1B ATRX AMPD2 PAG1 TCOF1 TRIM24 PHF3 MDC1 USP47 NCOA7 RBM39 CAAP1 KAT7 OSBPL11 CCAR2 CHD4 CCDC6 STRAP AKAP11 ATF7 INPP5D SIN3A MBD2 NONO AHNAK NUCLEOLIN EIF2B5 PRP4K FOXK1 ATP2A2 PPHLN1 AGFG1 CHD3 UTP14A RPLP1 ZNF609 AKAP13 TP53BP1 MCRS1 DOCK8 PACS1 BCL7C STAG1 RBM7 CCNY STK26 DCP1A RPLP2 PXN CHTOP PRPF38A PHF2 NIBAN2 AKNA PPP4R3A HDAC2 TRPV2 KLC1 PHF8 KDM1A RERE BZW1 SEC22B LMO7 GIT2 THOC5 EIF3G TBC1D15 LEO1 MYO18A VPS13A NFKB1 GPRIN3 PTK2B SETD1A U2AF2 PHC3 ZZEF1 TMPO CCDC12 TPD52L2 PWP2 EDC4 LCK MAP3K5 RSF1 RPS6KA4 CCM2 ERMAP RABEP1 PBRM1 CLTC SMARCA2 CHERP TGIF2 RABL6 CDK13 NUP153 SP100 GPALPP1 SYMPK CRTC3 RCSD1 SRPRA NACA CIC CAMK4 UNC13D FTH1 SSRP1 BZW2 EIF5B ABCF1 HDGFL2 HNRNPC RASAL3 FCHSD1 NCOR2 SIRT1 KMT2B RPS6KB1 ARFGEF2 RIPOR2 TMBIM1 HLTF DDX41 SON HLA-B COPB2 VIM HERC2 EVL PCNP SMN1 NCOR1 IL16 KIAA1143 TMSB4X GP1BA CCDC86 ARHGAP1 LMNA ESYT2 TAGAP KMT2A EIF4ENIF1 FAM169A WBP11 PPP6R1 PRKD2 G3BP1 HCFC1 SP4 RNF20 TBC1D9B NIBAN1 UBR4 HBD EIF5 VAMP4 MYL6 KIF21A PTPN6 PRKCH CDC42EP3 TNF ABLIM1 BIN2 CBLB EIF3B NCOA5 RALGAPA1 AXIN1 SMARCAD1 EEF1B2 TACC3 SP110 PURB MAP3K7 ASAP1 DDX46 STMN1 CREB1 MECP2 ARHGAP30 HIRIP3 SYNJ1 MFAP1 AATF DDX55 PRKCA CARMIL2 RPS6KB2 PRR12 ESS2 BACC1 SCAF4 REPS1 TJP2 SCAF1 PPAN PPP1R12A ZRANB2 ITPKB MAP4K1 ZC3HC1 TNIK AKT1 JUNB SH3KBP1 LEMD3 SYTL4 MAP1A ERCC5 SUDS3 LMNB1 ANP32A MACROH2A1 PABIR2 VCPIP1 OSBP RBM12B ZFYVE19 RFC1 SUPT6H SPTB STRIP1 ADD3 NAPRT SLC4A7 HCLS1 RRP8 RUNX1 CPSF2 PRKAR2A DENND4A USP16 INF2 SF3B1 NUP50 TRRAP LSM14A SNX17 MYO9B EPB41 LSR PHF14 ARHGEF18 RALY ATF2 DDX42 IGF2R FOXO1 PTGES3 ARHGEF2 RAPGEF6 DDB2 H1-4 RAD9A SNRNP200 UTP3 SURF2 HNRNPK MAST3 MAP1S CHAMP1 NAA10 TBC1D5 MPHOSPH10 STAT4
